Paper: PMC10245743
Gene lists read by software from the paper's tables and supplementary files (Rummagene). Names were converted to human gene symbols, whatever the organism studied; row order is not kept.

Column: nihpp-2023.05.19.540602v1.pdf-13-Unnamed_6
Genes (6): ENO1, PFKP, PGK1, PHGDH, PRPS1, PRPS2

Column: nihpp-2023.05.19.540602v1.pdf-13-Unnamed_8
Genes (6): B4GALT2, BPGM, DLAT, LDHA, PCK2, PGM1
